Source: Rummagene, which extracts columns of genes from supplementary tables. Genes are given as human symbols even where the study used another organism, and not in the table's order.

Genes (7): CCR2, IL10, IL17A, IL4, MARCO, NR3C2, TLR9
Column: jof-04-00036.nxml--PRR_Immune_Mediator
Caption: appears to be required for recruitment of DCs to the site of infection [9,12,13] (**Table 1**)  Pattern recognition receptors (PRR)/Immune mediator effects on dendritic cell (DC) recruitment and activationTLR9MRTh1-type cytokinesIL-17AIL-4IL-10GM-CSFCCR2SRAMARCO

Paper: PMC5872339
